Gene lists read by software from the paper's tables and supplementary files (Rummagene). Names were converted to human gene symbols, whatever the organism studied; row order is not kept.

Genes (9): CRB1, IMPDH1, PDCD2, PRPF31, PRPF8, RHO, RP1, RP2, RP9
Column: cancers-11-00711.nxml--RP_Series
Caption: Among the 13 RP compounds evaluated (Figure 1a and **Table 1**)  Cytotoxicity data for the RP-010 series compounds (RP-01–RP-013) on prostate cancer (PC) vs. non-PC cell linesProstate Cancer CellsPC-3RP1RP2RP3RP4RP5RP6RP7RP8RP9RP10RP11RP12RP13

Paper: PMC6563099
